Paper: PMC11130895
Gene lists read by software from the paper's tables and supplementary files (Rummagene). Names were converted to human gene symbols, whatever the organism studied; row order is not kept.

Column: antibodies-13-00042.nxml-Table_1-Pathway_Term; antibodies-13-00042.nxml-Table_1-Description
Genes (10): LTB, LPAR5, FOS, PDGFA, BCL2A1, PTPN6, IL27RA, SGK1, TNF, FASLG
